Gene lists read by software from the paper's tables and supplementary files (Rummagene). Names were converted to human gene symbols, whatever the organism studied; row order is not kept.

Genes (21): TRAPPC6A RPL12 FBH1 ZBTB17 STIP1 HNRNPK PDLIM7 SUMO2 CTBP2 MCRS1 MED25 CCDC80 ARRB2 COPS5 MEOX1 SNAPIN IPO5 PSMA7 RPL15 PPP5C NFYC
Column: gku697.nxml--Gene_symbol
Caption: full-length proteins. Twenty-seven cellular proteins were thus identified as true cellular EBNA3-interacting proteins (Table **1**)  List of cellular proteins interacting with EBNA-3A/-3B/-3C identified in the Y2H screens and validated in cellulo by co-immunoprecipitations in HEK293T cellsRBPJ*CTBP1*ZYX*CENPJ*DNAJB1*ZBTB17MIZ-1#FBXO18CCDC80COPS5SNAPINSUMO2CTBP2NFYCPPP5CARRB2EIF3F*HNRNPKIPO5MCRS1MED25MEOX1PDLIM7PSMA7RPL12RPL15STIP1TRAPPC6A

Paper: PMC4150796
